Paper: PMC10973480
Gene lists read by software from the paper's tables and supplementary files (Rummagene). Names were converted to human gene symbols, whatever the organism studied; row order is not kept.

Column: 41467_2024_46448_MOESM4_ESM.xlsx-Suppl_4e-Unnamed_1
Genes (5): CTLA4, ICOS, TIGIT, TNFRSF18, TNFRSF9
